Paper: PMC11118625
Source: Rummagene, which extracts columns of genes from supplementary tables. Genes are given as human symbols even where the study used another organism, and not in the table's order.

Column: media-1.xlsx-ST2_Genome-wide_significant_lo-nearestGene
Genes (1297): HAUS1, MPP2, PRKAA1, TBC1D2B, NRG4, DNM3, DENND2B, CLMP, ABHD6, ELP3, STYXL1, TRIM5, MEF2C, FCGRT, GSTP1, ZC3H4, RB1, JARID2, SLC27A3, DEF6, NAA38, CX3CR1, ITGB5, SPINT4, NCOR2, ZBED4, ACTN1, METTL1, PPIL6, HOXD3, GATA3, BAMBI, ZBTB7A, PTGES3, PDE2A, CPNE4, CPNE3, POGZ, PLEC, SENP2, TCF12, RRM1, TBC1D4, TYMP, CCT3, BPTF, SHANK3, PCSK6, GLS, MUTYH, FOXP2, EEF2, B4GALT1, TLCD3B, DCAF11, FOXA2, CLYBL, ADIPOQ, CENPF, DENND1A, HLF, CES1, MATN1, PGGHG, PTPRC, GIGYF1, EPB41L1, DLAT, MYO9B, ADAMTSL3, EYA4, SCIN, ADAP2, SERPINF2, MXI1, AKNA, NPRL3, TNFSF14, NSD1, MLLT1, CREB3L2, CADM1, NAA25, GLUD1, RAB7A, ELF1, SMIM19, ITPR3, PDIA2, ARHGAP26, SLC4A1, TMC6, GRAMD2A, DUOX2, ABCA1, APOC1, CACNB2, RPRD2, RABGAP1, GCK, UNC79, PHC1, GALR1, KLKB1, VGLL2, ANKFN1, EIF2AK3, TACR3, DIS3L2, CCDC18, GARRE1, PIK3AP1, GAB2, KIZ, ZC3HAV1, PRRX1, FANK1, INHBE, IPO8, SLC45A3, ARG1, MPP3, TRIM51, MYO3A, ORAI2, PRKCI, PBRM1, STAG1, APOA5, KSR2, HMGCLL1, SLFN14, HIRIP3, IRS2, USP14, MPHOSPH6, A1CF, JCAD, ABO, C4orf17, GGNBP2, MYPN, MAP3K7CL, FGD5, KIAA0232, RAB8A, SNAI1, GP1BA, ALPK1, CEBPB, CEP170, FBRSL1, PCM1, SLC10A1, PLEKHD1, GRID2, AGXT2, DACH1, IFITM3, PALLD, GNG12, GAS6, CYSRT1, PPP1R14C, EFHD1, IP6K1, SSBP3, SPATA16, ZNRF3, USP50, SBF2, EPS15L1, RASSF3, RPS7, CDH3, SLC15A2, CABLES1, MYH9, PIK3R1, GMDS, MPRIP, EHD3, FADS2, PSMD13, ABHD16B, JAK3, TCF7, CDK18, RBP3, SHPRH, JHY, ZNF143, ARHGEF19, CMIP, PSMB5, ARHGAP21, RORA, ARCN1, IL4R, MARK3, GNAS, SPPL3, HEATR3, MLIP, SLC12A2, RNF150, PALM3, PLEKHA6, SHLD2, LNPEP, WWTR1, SLC2A9, TBXAS1, ELF2, SLC2A2, FECH, DTYMK, SLC16A10, TCEA2, SPATA31G1, ZER1, PNPLA3, CDH13, MTMR11, ZRANB3, NFIC, EBF4, EXOC3L4, PCCB, RSRC1, OIT3, CYP4F12, LYZL4, MSL2, TLK1, ACAN, HGFAC, USP1, CAPN12, FAM13A, CLDN23, TESK2, TENT5C, PDE4C, TBC1D12, ABCC4, NRF1, ADAMTSL2, FBXL20, MBIP, FHIP1A, ADAMTS10, GLDC, ACVRL1, UNC13D, RAB21, N4BP2L2, MAST3, UBE2L3, SIRAL2, DNAL1, GALNT2, IGFBP4, SLC22A12, PDZK1, CYP19A1, PLIN4, NFE2L2, DENR, CHP1, LIPG, INSR, ZNF101, TFR2, MACO1, FAF1, ARHGAP24, VGLL3, PTPN14, RNF182, CYP7A1, PSMD3, MLXIPL, SCAMP1, TNFRSF13B, GDF5, FABP1, SOX6, HDGFL2, DHRS11, KLF1, MXD3, PSRC1, KMT5A, CEACAM7, MLH3, ETAA1, PGPEP1, PACRG, SBNO2, CHD7, INHBC, EML6, DCAF4, UBE2R2, CLCNKB, BAK1, MAP3K8, SLC25A37, SORBS1, TRIM8, UGT2B7, MAP2K6, CTBP1, ZFPM1, ULK4, GRK5, TUBAL3, ASGR1, MLXIP, TMEM45A, BRCA2, MAF, YWHAE, ACO1, ZNF789, SPTB, PPDPF, PEAR1, NID2, PIWIL2, FMN2, ADGRV1, STON2, UBXN11, APOB, GRP, SYN2, PDXDC1, KANK1, TMEM11, DOCK8, ZC3H7B, BMAL1, JMJD1C, DOCK6, RASA2, SLC20A2, SLC38A9, TFDP1, TOP1, PRKG1, NMT1, ETV5, HCAR1, AFF1, SNX9, GLIS3, ACYP2, ATP2B1, LRRK2, PDE3A, SMG9, MIDEAS, INPP5B, THAP3, ARID4A, ST8SIA1, PAN2, FUT2, SLC44A5, HBM, CYTH1, RNF130, COL9A2, MED23, WNK2, CERS6, TMBIM6, PSMD6, BCL7A, PIP5K1B, RBL1, TAPBP, DOCK9, KMT2E, EXOSC9, SIGLEC1, NEK6, ATXN7, OR2W3, IGFBP2, CACNA1D, SYNGAP1, RAPSN, NR1H4, PAX4, PIK3R3, PCSK5, GPLD1, PLCB1, FRMD4A, COMMD9, HTRA1, TSPAN9, AUTS2, ZFPM2, BLMH, HDLBP, ABCB11, ZCCHC24, GADD45A, PXYLP1, ZNF365, SWAP70, ZBTB16, VIRMA, CHLSN, ANKRD33, MBD5, SCGB1A1, NPAT, RTKN, PRKCE, AKT1, TGFB2, KLHL28, TRPS1, NYNRIN, SYT5, FTCD, IFT56, CD79B, FOXK2, PKN2, ALPL, PDCD5, ITSN2, DOCK7, ABCA6, HACD4, SERPINA5, PPM1B, CARMIL1, ZNF827, NINJ2, WDR72, ALX4, CATSPER3, KCNMA1, THNSL2, PTCH1, TXNL4B, SARM1, CGA, CBS, LRMDA, TSHR, BNIP1, ACTN3, HBS1L, FTO, PTRH1, PDZRN4, CRISPLD1, RAB20, MIGA1, CLMN, MRPS31, UBE2E1, CCNL1, M6PR, ZZZ3, LRRC10B, NCLN, SOCS2, PDCD11, BRD3OS, CCDC62, DNMT3B, CYP26A1, COMMD6, INPPL1, RCCD1, SLC7A6OS, SLC30A8, MKLN1, ACAT1, KALRN, FOXQ1, EHBP1, CSGALNACT1, SLC17A1, NF1, SIPA1, GADD45G, LDLRAP1, NRXN3, NRXN1, TCAP, DNAJA4, SORL1, ALCAM, SP1, TPO, MACF1, IHH, CREB5, UGT2B15, MUC4, LITAF, FIBIN, PMFBP1, IDE, WNT4, FNDC3B, ANXA9, PXN, PIEZO1, ADRB1, UVRAG, MAX, ZC3H12C, MUS81, TF, HPN, KLF10, FBN2, SOX5, GPAM, PCDH7, EHD4, CELSR2, DLX5, GLYAT, PCSK9, INPP4A, CILP, ALDH1A2, CCDC170, ITGA1, ZNF844, BICC1, VMP1, SUGP1, ACVR1C, ELP1, SGK1, C1S, TUBB1, MAP2K5, CRIM1, TIMD4, PTEN, C14orf93, MECOM, PARP1, FBXW11, DNASE2, FOXO3, ANKRD27, CSF3R, STN1, INPP5D, CCK, CD276, CNNM1, SFXN2, HAVCR1, ENTPD7, SGCZ, FAM3B, KIF2A, SCNN1B, SMAD1, RCL1, ADAMTS3, GIPR, CHFR, CHST1, UGT8, SLC6A13, KL, BSN, LIN54, MAD1L1, FURIN, IGF2BP2, FCF1, DLG5, PPARG, AHNAK, SPIC, PDE8B, IKZF2, CFHR1, C3orf52, RGS12, RFC1, D2HGDH, IP6K3, ACTL6B, PCK1, RREB1, SLC67A1, DGKH, CMTM4, SBSN, DCPS, TSEN15, NFIA, HSD17B6, ANTXR1, MTHFD2L, ANK1, ERGIC2, SLC39A12, GPX6, CD36, USP33, MIMS2, CDKN2C, GNPAT, SHOC2, SNUPN, ZFAT, KCNJ12, CLPSL2, SPPL2A, SCAND3, RYK, BAIAP2, HECTD4, SMAD3, SLC22A2, PLLP, ZNF638, SBNO1, BRD3, KCNJ6, KLHDC7A, GATA4, KCTD20, AMZ1, CLIC4, FLACC1, SLC8A1, HMGA2, RAB3IL1, ZHX3, PLA2R1, G3BP1, VAV3, DYRK1A, BCAS1, NEDD4, SKIC8, ITGB8, GPR137B, MS4A2, WBP2NL, ASPHD1, CPS1, MTMR2, NBEAL2, MUC8, SLC22A7, INS-IGF2, MKX, FAIM2, ZNF276, NARS1, CACNA1C, PPP2R2A, FLI1, ZDHHC19, TPP2, QPCTL, TCF3, H4C5, BRI3, E2F1, CPEB4, TNKS, FOXP1, MYO9A, LMO2, C14orf39, CD28, EFR3B, ABCA10, PATJ, PEAK1, BNC2, LMBR1, RGL1, IGF1R, GC, UBL7, TM4SF4, CBLN4, TENM2, ACACB, CEP89, CLPB, ARHGAP29, BRAP, IL11, THRB, TMED5, CSF1, CPNE5, APOLD1, PTPN11, DOT1L, PGS1, SPHKAP, THADA, PDE10A, PLCD3, PRRC2B, PTPN3, SUPT3H, ITPK1, BAIAP2L1, PDE4B, DRAM2, GUCY1A1, ATXN3, FAP, MIB2, VEPH1, RAD51B, CENPP, ACVR1B, DEMA1, CSK, FGFR4, LCORL, CALD1, SMOC2, A4GALT, NACA, POGK, HEMGN, MTDH, PLCE1, SAE1, DDX27, CCDC12, NCOA7, PTPRG, NR1I3, TNPO1, GNAI3, SMPD3, FARP2, TMEM116, UGGT2, ST3GAL4, NRSN1, ALDH2, GP2, ARHGAP42, TH, PRKG2, SYN3, TECTB, PRMT2IP, KLF14, GPC6, SLIT3, OTUD7A, CMKLR1, PLA2G6, LARGE1, C1RL, CBARP, YES1, MSR1, ASCC3, NCAPH2, HNF1B, ZNF367, TPM4, PIP4K2B, PLA2G12B, ZBTB37, HNF1A, MTMR3, ATXN2, STAT5A, MAGI2, WFS1, INAFM2, PSMB4, RSF1, ELOVL3, FUT6, CCND3, FOCAD, ZNF608, POLK, CLIC6, GABBR1, MADD, FGF5, BCL2L11, RAD51, PLCL2, GLP1R, MYT1L, KANSL1, DYM, PRTFDC1, DPEP1, SLC25A15, TEAD1, GMPR, NDFIP1, PNLIPRP2, LMX1B, RABEPK, GRM1, RHPN2, TMEM131L, ZBTB46, WWOX, ANKRD26, TET2, KCNJ15, XYLB, CD163, KPNA2, CRADD, VPS13C, FOXO1, EEIG1, KCNN4, TVP23A, ILRUN, FUBP3, SLC43A1, AOPEP, ENPEP, SIK3, CASZ1, COX19, DNA2, DENND10, SAMD4A, MYL7, GRTP1, KLHL8, CFAP20, CAPN2, NPEPPS, LPIN3, SNF8, SLC1A3, QSOX2, ATP5F1E, LPL, WNT7B, EGFR, LSM12, BUD13, KRTAP4-7, KCTD15, IFT172, TFAP2B, OSTN, VPS52, LTBP1, ADGRG6, SMOC1, HNRNPK, GOT2, CDH7, ACAD10, FES, RFX6, FADS3, CLEC4M, DNM1, SEC16B, LAMA2, TNS1, PABPC4, MAMSTR, TMEM100, TPPP, FABP6, COPB1, CARNS1, BRWD1, STAB1, PTPRF, ZNF354C, DNMT1, CDCA2, SFRP4, TM4SF5, PEPD, ARSJ, GATM, SMOX, CHST15, ALDH5A1, CRAT, HMGCR, POLR3E, SERPINH1, MGAT5, HSD17B13, IGFBP6, TNFSF11, RGL3, KLF7, SH3TC2, MAP2K3, STC1, STK33, HSPA8, NTNG1, OAZ2, PLCD1, USP8, ADAMTS6, ANKRD11, CARD19, POMP, SMIM29, B3GNT8, ZEB2, CUBN, CAPZA2, KAT2B, LMO1, QPCT, AK1, BMP2K, ANP32B, ZNF335, FCHSD2, ABCB4, CDK8, COG5, TCEA3, MYO1G, FHOD3, RBM38, FBN1, SVIL, SHROOM3, ZBTB20, KCTD17, PARP12, LUZP1, UBR5, ARID5B, LMTK2, CERS4, CRIPT, SNX13, SLC6A9, UBE2E2, RRBP1, L3MBTL3, IL27, XPO7, ERBB4, HNF4G, POP7, PAX6, CPPED1, CCDC9B, C11orf65, PLOD1, CNNM2, GNA12, LZTS2, APOE, TPCN2, IGF2, SEMA4D, DRC12, SMC1B, REEP3, TCF7L2, EFHC1, SWT1, EGF, WARS1, TMPRSS6, ZNF444, BAZ1B, HNF4A, SPTY2D1, RFLNA, CRY2, ONECUT1, LTBP2, REST, HFE, LPA, DDX6, ITPRID2, UBASH3B, UBE2D2, RAB11FIP3, TMEM270, PHACTR4, GALNT1, ATP5MC2, P2RX7, ZFAND4, GSS, SERINC2, FAR2, IL18R1, URB2, SYNJ2, UNCX, RALGAPA1, HDAC9, ABCA7, DDO, CYFIP2, TBKBP1, CRYBA1, NIM1K, CFDP1, FOXD2, EP400, RP1L1, PDS5B, ABCB1, ST6GAL1, SPATA18, MOXD1, CCDC3, TRIP11, KDM2B, HOMEZ, SLC5A12, SMG6, DENND4A, HCRTR2, CEP120, FUT3, LRP11, KIF9, STK39, CLOCK, FGR, HIVEP1, GLB1, TFRC, EYA3, RPN1, FBXO7, CBL, ATP8B2, SLC12A4, ITPKC, PRUNE1, PRDM6, BRINP3, LOXL2, GRB10, ESR2, WWP2, ATP11A, KCTD10, AUH, P3H2, ERO1B, ZNF438, ADCY9, SOBP, IL16, MPST, RASGRP1, FAM222B, NRIP3, IKZF1, RNF212B, ERG, FCHO2, ILF3, CALML6, EVI5, CNOT4, PARD3, TENT2, AAK1, PROX1, PDIA5, GPR39, EBF2, DNAJC18, BCL2A1, CDC42BPA, KRT79, ZSWIM6, KCNQ1, ABCG2, SLC34A1, RERG, VEGFA, SUOX, PLD1, NUMBL, SUFU, VDAC2, TOP1MT, NCOA2, MCC, MAP3K7, BCKDHB, SLC22A3, MAP4K2, CXCL12, DAAM2, TPM1, NIPAL1, PPL, HPDL, SCD5, ADCY3, DMC1, ADAMTS17, MAP3K11, MYO19, CEMIP, ANKRD52, CDC16, ABL2, TLCD5, PRC1, ADH1B, PPARA, DHX40, B4GALNT3, TACC3, SPTA1, RCBTB1, WDR1, RASSF6, MGAT1, YDJC, AKAP6, TSPAN3, ARHGEF3, VPS13B, TUBB4B, FMOD, MEGF6, TNFRSF11B, ANAPC16, NHLRC2, OSBP2, NRG1, RPN2, GRID1, CAVIN1, ENOSF1, NR5A1, ZNF518B, LRP2, PPP1R21, TOM1, CLC, ZNF462, ZFTRAF1, VPS33B, ACSBG1, TMEM18, EFEMP1, POR, BANF1, FRYL, CD300LG, POC5, ZAN, ERAP1, DLK1, ENTR1, TNRC6B, CDKAL1, RGS17, NOP58, KIFC1, KLF9, ANKDD1B, ANKS6, ARHGEF37, TMCC2, SVEP1, NAT2, SLC16A13, CSF2RB, ASTN2, DAB2, ETV6, GCKR, NAA40, RBPMS, NR1I2, CHST11, SKP2, SERPINE2, CCDC138, TEX35, SLC17A9, TRERF1, BUD31, NCOA6, RAB11A, PKD1L2, GLI2, ATRNL1, RNF145, PAPPA2, SPTBN1, ST7L, TERT, ALMS1, SCARB1, PTTG1IP, USP34, FLT3, CHD1L, SLC12A7, DVL1, RPS11, CACNA2D2, SMG5, MYRF, GPAT4, GRK6, KCNK5, MAFB, ESR1, CAMTA1, COQ8A, LCOR, AK5, RPS6KA1, CETP, ATR, TNRC6A, PDSS1, GPR135, ANKH, GMCL2, ZBTB10, WWC2, CFAP44, MANBA, ARHGEF11, ABCA3, ZNF133, ZMIZ1, CFHR2, NOX4, ATP13A3, TAOK1, DOC2A, NCOA4, CYP2B6, CFAP36, STMP1, NDUFAF6, KIAA1614, UBE2Q2, PACSIN2, ZBTB38, CDK6, TLN2, TPD52L2, JAZF1, DNAH11, ZNF521, SYMPK, MACROD2, EDNRA, CHEK2, CCDC152, EPB41L2, MRPL4, GLIS1, SEMA4B, PPP1R1C, GSTA2, TLE3
